Paper: PMC10905538
Gene lists read by software from the paper's tables and supplementary files (Rummagene). Names were converted to human gene symbols, whatever the organism studied; row order is not kept.

Column: BTM2-9-e10628.nxml-TABLE_2-NK_receptor
Genes (14): CD96, CLEC2D, ICAM1, KIR2DL2, KIR2DL3, KIR2DL4, KLRC3, KLRG1, KLRK1, LILRB1, NCR3, TIGIT, TNFSF10, TNFSF12
